Paper: PMC5805650
Gene lists read by software from the paper's tables and supplementary files (Rummagene). Names were converted to human gene symbols, whatever the organism studied; row order is not kept.

Column: onc2017385a.nxml--Gene_ID
Caption: of these AR-activated genes, we identified 32 androgen-stimulated lipid synthesis genes in VCS2 cells (**Table 1**)  List of lipid biosynthetic genes that are androgen-stimulated and harbor adjacent AR-binding sitesPLP1AMACRACSL3SC4MOLHMGCS2IDI1FASNSCDELOVL7MBOAT2GNECYP1A1SC5DNSDHLETNK1HMGCS1EBPFADS1ACSS2LSSNANSFDPSOLAHCHKADHCR7DHCR24LPCAT3DPM3CMASCDS1ELOVL5FADS3
Genes (32): ACSL3, ACSS2, AMACR, CDS1, CHKA, CMAS, CYP1A1, DHCR24, DHCR7, DPM3, EBP, ELOVL5, ELOVL7, ETNK1, FADS1, FADS3, FASN, FDPS, GNE, HMGCS1, HMGCS2, IDI1, LPCAT3, LSS, MBOAT2, MSMO1, NANS, NSDHL, OLAH, PLP1, SC5D, SCD
